Paper: PMC3766266 (part 57 of 105)
Gene lists read by software from the paper's tables and supplementary files (Rummagene). Names were converted to human gene symbols, whatever the organism studied; row order is not kept.

Column: 1476-4598-12-70-S6.xlsx-c2_all_v3_1_symbols_7ARACNE_FAe-Unnamed_129
Genes (818): AASDHPPT, ABL2, ACADS, ACOXL, ACP3, ACP5, ACSM3, ADAM17, ADAM19, ADAMDEC1, ADCY7, ADGRG1, ADIPOQ, AEBP2, AEN, AGFG1, AGTPBP1, AHR, AKAP13, ALDH1A1, ALDH1A2, ALDH1A3, ALDH4A1, ALK, ALX3, ANGPT1, ANGPTL4, ANK3, ANKRA2, ANP32E, ANPEP, APAF1, AQP2, AQP3, AR, ARHGAP44, ARHGEF1, ARHGEF18, ARPC1A, ARRB1, ASAH2, ASNS, ATAD5, ATF2, ATF6, ATG2B, ATM, ATP1B1, ATP5F1E, ATP5MC1, ATP5MC3, ATP6V0E2, ATP9A, ATRX, ATXN1, ATXN2L, AVPR1A, BBLN, BCLAF1, BOC, BRMS1L, BRS3, BTBD9, BTG2, BUB3, BUD31, BYSL, BZW2, C1QBP, C4B, C6orf141, C6orf58, C8B, C8orf82, CA8, CALM1, CAMK2D, CAP2, CAPN5, CAPS, CASP10, CASP3, CAV1, CAV2, CBFA2T2, CBFB, CBLN1, CBS, CBX6, CCDC150, CCDC80, CCDC90B, CCL3, CCL3L3, CCL5, CCNA2, CCNB2, CCNB3, CCND2, CCNE1, CCT3, CD151, CD302, CD44, CD47, CD63, CD7, CD80, CDC25C, CDC37L1, CDC42, CDC42EP2, CDC50A, CDH11, CDH5, CDK2AP1, CDK6, CDKN1A, CDS1, CEP290, CEP55, CGREF1, CHD2, CHIA, CHPT1, CHRNB4, CHST2, CISD2, CISH, CKS2, CLASP1, CLDN23, CLDN9, CLIC2, CLIP1, CLNS1A, CLTC, CNRIP1, CNTLN, CNTNAP1, COL18A1, COL3A1, COL4A5, COX5B, COX6A1, COX6C, CPEB4, CPTP, CREM, CRIP2, CSNK1G3, CSNK2A1, CST5, CSTA, CTPS1, CTSL, CXADR, CXCL1, CXCL9, CXCR2, CYCS, CYFIP2, CYP1B1, CYP51A1, CYP7A1, CYS1, CYTH4, DAPP1, DAXX, DCTN4, DDIT4, DDX17, DDX46, DEF8, DENND3, DENND4B, DGCR2, DGKK, DHDDS, DHFR, DHRS13, DIPK1A, DIRAS2, DKC1, DMRTB1, DNAJC6, DNAJC9, DNMT3B, DNTT, DSTYK, DTX3L, DUSP4, DUSP8, DYNC1LI2, DYNC2I2, EBAG9, EDA2R, EDAR, EDRF1, EFCAB7, EFNA3, EIF1, EIF2B3, EIF2D, EIF4B, EIF4G3, ELAVL1, ELMO1, ELOVL6, EMC1, EMP2, ENPP1, ENTREP1, ERLIN2, EXOG, EZH2, F2R, FAM178B, FAM204A, FAU, FBLIM1, FBN2, FBRSL1, FBXL7, FBXO32, FBXO5, FBXO6, FEN1, FER, FGF1, FGF8, FGFR3, FHIP1B, FKBP5, FLT3, FLVCR2, FN1, FOS, FOSL1, FOXC1, FOXD4L3, FOXO3, FRMD4A, FSD1L, FTH1, FTO, FXN, FXYD5, FYN, FZD1, GAB1, GABRA1, GALNT11, GALNT12, GCC2, GCH1, GCLM, GCNT3, GCSH, GDF15, GDF5, GGH, GLI3, GLRA2, GLRX, GLRX2, GM2A, GNA13, GNAI1, GNAQ, GNG5, GNL1, GNRH2, GOSR1, GOSR2, GP1BA, GP2, GPC4, GPD1, GPR34, GPSM3, GPX1, GRB2, GRIN2D, GRN, GSN, GSTM2, GSTO1, GUK1, H1-0, H1-10, H2BC3, H3C3, H4C2, HADH, HBEGF, HCFC1R1, HDAC2, HDHD2, HELLS, HINT3, HIP1, HLA-B, HLA-DPB1, HLA-DQB1, HLA-E, HLTF, HMGB2, HMGB3, HMOX1, HNF1B, HNRNPA2B1, HOXA2, HOXA4, HPDL, HPGD, HRH3, HROB, HS6ST2, HSD11B2, HSD17B11, HSPA8, HSPA9, HTR1D, HTRA1, ICAM1, IFNA2, IFNGR1, IFT20, IGFBP2, IGFBP5, IGFBP7, IKBKE, IL1B, ILF3, ILRUN, INHBA, IQGAP1, IRF7, IRS2, IRX2, ISCU, ISG20, ISOC2, ITGAM, ITGAV, ITGB3, ITPR1, ITPR2, ITSN2, JADE3, JARID2, JOSD1, KALRN, KCNC1, KCNK1, KHSRP, KIAA1217, KIDINS220, KIF14, KIF20A, KIF3B, KIRREL3, KIT, KLF2, KLF4, KLF5, KLHL23, KLHL4, KRTAP5-2, LAMA4, LAMB3, LAMB4, LAPTM4B, LASP1, LAX1, LBH, LGALS1, LGALS9, LHCGR, LIF, LILRA1, LMNB1, LONRF3, LPIN1, LRRK1, LRRN3, LYPLAL1, MACF1, MAD1L1, MAGEC2, MAP1B, MAPK8IP1, MAPT, MASTL, MATN2, MCM2, MCM3, MCM5, MCM6, MIX23, MKLN1, MOB4, MOGAT1, MREG, MS4A4A, MT2A, MT3, MTBP, MTERF1, MVD, MX1, MYBL2, MYH14, MYO5B, MYO5C, NABP1, NAE1, NAV3, NAXD, NBR1, NCBP3, NDUFA2, NDUFAB1, NDUFB3, NDUFB5, NDUFS5, NEGR1, NEK2, NFE2L1, NFKBIA, NFKBIZ, NHP2, NHSL3, NID2, NLGN4X, NNMT, NOL11, NOLC1, NOP56, NOSIP, NPHP1, NPPC, NRARP, NTN3, NUDT17, NUDT5, NUP160, NUP210, NUP214, OGDH, OGN, ONECUT1, OPN3, OPTN, OR1A1, OR52B4, OR7C1, ORC5, OSBP, OSBPL2, OSER1, OSTF1, OTULIN, OXTR, P2RX7, PABPC1, PAEP, PAFAH1B3, PALM, PAM, PAPSS2, PARD3B, PARD6A, PATZ1, PAX1, PBX2, PCDHGC4, PCSK6, PCYOX1L, PCYT2, PDCD4, PDE1C, PDGFRB, PDHA1, PDIA4, PDIA5, PDK2, PDLIM1, PDXP, PER2, PFKL, PFN1, PGK1, PHACTR3, PHLDA1, PHYH, PIAS2, PIGS, PIGZ, PIK3CD, PKD1, PKN3, PLA2G15, PLAC8, PLAGL1, PLAU, PLCE1, PLEK, PLEKHA4, PLIN3, PLK2, PLPP1, PLPPR2, PLTP, PLVAP, PM20D1, PMCH, PNO1, PNRC1, POLDIP3, POLE2, POMC, PPA1, PPL, PPM1B, PPP1CB, PPP1R2, PPP2CA, PRAME, PRDM1, PRELID3A, PRKAR2B, PRKCD, PRKCE, PRKCQ, PRMT1, PRMT7, PROM2, PRUNE1, PSEN2, PSG2, PSIP1, PSMB5, PSMB6, PSMC3, PSMC4, PSMD14, PSME1, PTCD3, PTGER3, PTGS2, PTPN3, PTPRM, PTPRO, PUF60, PYGB, QKI, RAB11FIP4, RABGAP1L, RAD51D, RAD54L, RAF1, RANBP2, RAPGEF5, RASGRP3, RASSF2, RBBP4, RBM7, RBMS3, RBP1, RCC1, RCN1, RELN, RFWD3, RGS5, RHOG, RIOK1, RIOK3, RIPOR1, RIT1, RLN2, RNF14, RNF141, ROR1, RPL17, RPL3, RPS27A, RPS29, RPS3, RPS6KA4, RRAGC, RRP1B, RTL10, RTN4, RUFY3, RUNX1, RUVBL1, S100A11, S100A13, SAA4, SACS, SAMD9, SATB1, SBNO1, SCHIP1, SCML1, SCN7A, SDC2, SDHA, SDS, SEC23A, SEC61G, SEL1L3, SELENOP, SEPTIN4, SERPINB1, SERPINB2, SERPINF1, SERPINI1, SERTAD1, SFRP2, SFTPC, SGCB, SH3BGRL, SH3BP5, SH3TC2, SHCBP1, SHMT1, SIK1, SIRPA, SKIC2, SKP2, SLC19A2, SLC20A2, SLC25A15, SLC25A40, SLC27A2, SLC30A5, SLC35C1, SLC35G2, SLC37A4, SLC39A2, SLC39A8, SLC40A1, SLC49A3, SLC52A2, SLC5A3, SLC6A8, SLC7A1, SLC8A1, SMARCD3, SMARCE1, SMCO4, SMO, SNRPA, SNRPB, SNRPG, SNTG1, SNX11, SNX19, SOWAHC, SOX13, SPAG16, SPC25, SPCS3, SPG7, SPHK2, SPNS2, SPNS3, SPOCK1, SPRED2, SPRY1, SPSB4, SRI, SRP19, SRPK2, SRRD, SRSF1, SRSF6, SRSF9, SSB, SSPN, SSRP1, ST3GAL1, ST3GAL2, ST6GAL1, STAG3, STAT5A, STAT6, STC1, STIP1, STK32C, SUMF2, SUOX, SVIL, SYCP1, SYK, SYNCRIP, TACC3, TAF11, TANK, TCEA1, TCEAL1, TCF19, TCIRG1, TDRD9, TEAD4, TERT, TEX12, TFEB, TGIF2, TGM2, THBS4, THOC2, TIMP2, TIMP3, TINAGL1, TIPRL, TJP2, TKT, TLE1, TLK2, TLL1, TMBIM1, TMED10, TMEM108, TMEM141, TMEM154, TMEM165, TMEM268, TMEM74, TMEM79, TMEM87A, TNC, TNFAIP8, TNFSF15, TOP1MT, TPD52L1, TPR, TRADD, TRIM24, TRIM33, TRIM68, TRIM9, TRIP13, TRIP6, TRPC6, TSC22D2, TSC22D3, TSEN2, TST, TTI2, TUBA4B, TUBB2A, TUBB4B, TUFT1, TUSC3, TWIST2, TXNIP, TYROBP, U2SURP, UBA52, UBAC1, UBE2C, UBE2F, UBE2T, UCHL1, UGT2B4, UHMK1, ULK2, UMPS, UPP1, UQCR10, UQCRB, USP18, UTP25, VAV2, VAV3, VDR, VEGFD, VGLL4, VIP, VLDLR, VMP1, VSNL1, VTCN1, WAPL, WARS1, WDFY3, WDR37, WDR43, WDR86, WEE1, WFS1, WIPI1, WNK4, WSB2, WWOX, XRCC5, YAE1, YIPF2, ZBTB22, ZBTB4, ZC3H12A, ZC3H14, ZC3H3, ZCRB1, ZFHX3, ZNF195, ZNF37A, ZNF419, ZNF503, ZNF554, ZNF672, ZNF787, ZNF83, ZNF84

Column: 1476-4598-12-70-S6.xlsx-c2_all_v3_1_symbols_7ARACNE_FAe-Unnamed_130
Genes (792): ABCA1, ABCB8, ABHD4, ACKR3, ACMSD, ACOT11, ACP1, ACTA2, ACTG1, ACTN1, ADAMTS2, ADAP2, ADGRG6, ADH6, ADORA1, AGGF1, AGPAT3, AJUBA, AKAP8, AKR7A2, ALDH4A1, ALDOA, ALG5, ALOX5AP, AMIGO2, AMMECR1L, ANAPC13, ANGPT2, ANTXR1, ANXA4, ANXA8L1, APAF1, APC2, APOBEC3G, APOD, APOF, APOOL, AR, ARG2, ARHGAP28, ARHGAP30, ARHGEF3, ARL17A, ARMCX1, ARPC1B, ARPC3, ARRDC4, ASB15, ASNS, ASS1, ATG2A, ATOSB, ATP1B3, ATP5PB, AURKB, BACH1, BAK1, BAZ1A, BCLAF1, BDKRB1, BHLHE40, BICC1, BLTP2, BMF, BMP1, BORA, BRD2, BRD3, BRDT, BRIP1, BTAF1, BTG1, BTG3, BTLA, BTN3A3, BUB1B, BZW1, C1QTNF1, CA11, CA12, CA3, CACNA1E, CACNB2, CALB1, CALD1, CALM2, CARD10, CARD9, CARS1, CASP3, CASP6, CAVIN1, CAVIN2, CBX5, CCDC86, CCDC88A, CCL4, CCNB1, CCND1, CCND2, CCNH, CCR2, CD14, CD40, CD81, CD99, CDC42SE1, CDC6, CDC73, CDK10, CDKN1A, CDKN1B, CDKN2C, CELSR2, CERK, CERS4, CFAP300, CFD, CFH, CHD4, CHI3L1, CHI3L2, CHL1, CHRM5, CHSY1, CLIC1, CLTB, CLU, CMBL, CNIH1, CNPPD1, CNTRL, COL2A1, COL3A1, COL4A2, COMT, COPS2, CPEB3, CPEB4, CPSF7, CPT1A, CRH, CRIM1, CRIPTO, CRLF1, CRYGD, CSAD, CSGALNACT1, CSRP1, CTSL, CXCL1, CXCL10, CXCL2, CXCR3, CYB561A3, CYP2A7, CYP4F11, CYTH2, DAP3, DCAF4L2, DCTN6, DENND1A, DHCR24, DHRS1, DHRS3, DIRAS2, DNPH1, DOCK9, DOK2, DPYD, DSTN, DTL, DUS2, DUSP8, DYNLT2, DYNLT2B, ECE1, ECHS1, EDEM1, EDN3, EED, EEF1D, EFCC1, EFHC1, EFHD2, EGFL6, ELF3, ELSPBP1, EMILIN3, EMP3, EPN3, ERBB2, ERCC6L, ETS1, EXOSC4, EXT1, FADS3, FAM171A1, FAM174C, FAM181B, FAM43B, FASN, FASTKD1, FBL, FBXO3, FBXO34, FBXO5, FGD5, FGFR3, FGL2, FIBIN, FKBP5, FOSL1, FOXC1, FOXI2, FOXM1, FRAS1, FRG1, FRMD4A, FRMD4B, FSD1L, FURIN, FUS, FXYD2, G0S2, GABBR1, GABPB1, GABRA1, GADD45G, GAK, GAL, GATAD1, GBP1, GCLC, GCLM, GDF15, GDPD1, GDPD5, GFER, GFPT1, GID4, GINS1, GJB3, GK, GLRB, GNG12, GNG2, GNG7, GNG8, GNRHR, GOLGA2, GP2, GP5, GPATCH1, GPX7, GRB14, GSPT2, GSTA4, GUCY2F, GXYLT2, GYPC, GYS1, H2AC13, H2AX, H3-7, H4C3, HCCS, HDAC4, HDC, HELLS, HEXB, HEY1, HGH1, HLA-A, HLA-C, HLA-G, HMGB1, HMGB2, HMGCS1, HMMR, HNRNPAB, HOXA5, HP, HRAS, HROB, HS3ST1, HSD11B2, HSD17B11, HSD17B8, HSD3B2, HSP90B1, HSPA9, HSPD1, HTR1E, ID1, ID2, ID4, IDO1, IER3, IFIT3, IFT25, IFT81, IGFALS, IGFBP2, IGSF3, IL12RB2, IL18BP, IL27RA, IL33, IL33R, IL4R, IL7, INHBA, INPP4A, IQSEC2, IRX4, ITGB3BP, ITM2A, ITSN2, JAK1, JCHAIN, JPT1, JUNB, KCNAB2, KCNC2, KCNJ16, KCNJ5, KIAA0319, KIF11, KIF13B, KIF23, KIF5C, KIF9, KITLG, KLF10, KLF3, KLF6, KLHDC7A, KLHL7, KMT5A, KPNB1, KRABD3, KRIT1, KRT7, LAMP5, LAT2, LCK, LCORL, LDLRAP1, LETMD1, LGALS9, LIFR, LIMD2, LIMK1, LINS1, LMO7, LONRF2, LOX, LPAR1, LPCAT1, LPCAT4, LPIN1, LPIN2, LRRFIP1, LTBP2, LURAP1L, LY96, MAD2L1, MAGED1, MAMDC4, MAN1A1, MAP1B, MAP1LC3A, MAP3K14, MAP6, MAPK14, MAT2B, MATK, MATN2, MCM10, MCM7, MCOLN3, MDC1, MED24, MED27, MEGF11, MERTK, MFAP1, MKRN1, MLF2, MLH3, MME, MMP13, MN1, MOB3C, MORC1, MOSPD3, MOXD1, MPHOSPH6, MPP1, MRPL33, MRPL51, MRPS22, MRPS27, MS4A2, MSLN, MST1, MTERF3, MTHFD1, MTIF2, MTMR7, MXD1, MXRA8, MYCBP, MYO1A, NAA15, NAB1, NAB2, NANOS1, NAP1L3, NASP, NCALD, NCAPH, NCKAP1L, NDE1, NDRG1, NDUFB9, NDUFS1, NDUFS2, NECAB1, NELL2, NFATC2IP, NFKB2, NFKBIB, NMB, NME4, NOP16, NOTCH2, NOTCH3, NPC2, NPR3, NR1H2, NR3C2, NRXN3, NSD1, NSD2, NSG2, NT5C, NTPCR, NUDT1, NUP43, OAZ1, OR52I2, OR5F1, OR7G3, OR8U9, ORC5, ORMDL2, PAIP1, PAK6, PALM, PANK3, PARK7, PC, PCDH8, PCDHA10, PCDHGB4, PCK2, PCM1, PDCD2L, PDE2A, PDGFRB, PDLIM1, PELI2, PFKFB3, PFN1, PFN2, PGD, PGK1, PGM1, PHACTR2, PHF21A, PICALM, PIGA, PIGH, PIK3R2, PIKFYVE, PITX1, PKNOX2, PKP3, PLAC8, PLAGL1, PLCB3, PLEKHO2, PLK4, PLXDC2, PMS1, PNPLA2, POC1A, POGLUT3, POLD3, POLE2, PON2, POR, POU5F1, PPARD, PPBP, PPDPF, PPEF2, PPP1R12B, PPP1R1A, PPP2R1A, PPP2R2C, PPP2R3A, PPP3CA, PRELID3B, PRKAB2, PRKCE, PRKCG, PRKDC, PRL, PRMT7, PRPF4, PRRX1, PRSS23, PRTG, PSEN2, PSMA5, PSMB10, PSMB7, PSMC4, PSMC5, PSMD6, PSME2, PTCD3, PTK2B, PTP4A3, PTPRCAP, PTRH2, PUDP, PYGO2, RAB2A, RABAC1, RAI14, RAP1B, RAPGEF2, RAPGEF6, RARB, RASGRF1, RASGRP2, RB1, RBBP5, RBBP8, RBCK1, RBM47, RBM5, RBM8A, RBPJL, RCAN3, RDH16, RECQL, REV3L, REXO2, RFNG, RGS13, RHBDD3, RHOH, RIC8B, RIF1, RLN1, RNF2, RP2, RPL14, RPL3L, RPS13, RPS27, RPS28, RRAD, RRM2, RRP15, RSKR, RXRG, S100A13, S100P, SACK1A, SALL4, SAMD12, SAMD9L, SAMSN1, SARDH, SAT1, SAXO6, SCARA3, SCCPDH, SCGB2A2, SCML2, SCN1B, SCN2A, SCYL2, SDC1, SDC4, SEC13, SEC16A, SEC24B, SEC24D, SENP6, SEPTIN6, SEPTIN7, SERBP1, SERPINA1, SERPINA12, SERPINA5, SERPINH1, SF1, SFRP2, SFT2D1, SGMS1, SGPL1, SGTA, SH2D4A, SHC2, SKA3, SKIC3, SKIL, SLC10A3, SLC18A2, SLC19A1, SLC1A5, SLC20A1, SLC25A13, SLC26A4, SLC26A6, SLC29A1, SLC30A8, SLC35A1, SLC35D1, SLC35E2B, SLC35F2, SLC38A1, SLC39A13, SLC3A2, SLC44A1, SLPI, SMAGP, SMARCE1, SMC4, SMIM26, SMPD2, SMYD3, SNAI1, SNN, SNRPB2, SOAT1, SORD, SORL1, SPARC, SPARCL1, SPG21, SPINT1, SPP1, SRD5A1, SRF, SRM, SRPK1, SRRT, SRSF1, SRSF11, SRSF6, SSPN, SSX2IP, ST3GAL5, ST6GALNAC1, ST6GALNAC4, STON2, STRN3, STXBP4, SUN1, SUPT5H, TAB2, TAC1, TACSTD2, TAF12, TAOK1, TAP2, TAX1BP1, TBC1D4, TBL1X, TCIRG1, TCP11L1, TEAD3, TEAD4, TESC, TFRC, TGFBI, TGIF1, TGIF2, THAP1, THOC3, THRSP, THSD4, THSD7A, THY1, TIPIN, TLCD3A, TLR2, TLR4, TM4SF1, TMC6, TMCC2, TMED8, TMEM123, TMEM205, TMEM45A, TMPRSS2, TNFRSF10B, TNKS, TNNI1, TNNT2, TOMM20, TOPORS, TOX3, TP53BP2, TP53INP2, TP63, TRAFD1, TREM1, TRIM13, TRIM29, TRIM38, TRIM55, TRIOBP, TRIP10, TRNP1, TRO, TRPM8, TSHR, TSPAN13, TSPAN33, TSR2, TUBA1A, TUBA3C, TUBG2, TUSC3, TXNDC15, U2AF1, UBA3, UBA7, UBE2C, UBE2D2, UBE2K, UBE2V2, UBE4B, UBL3, UBLCP1, UBR7, UCHL5, UCN2, UGT2B7, UQCRC1, UQCRH, USP44, USP9X, UTP18, VANGL1, VAT1, VEGFB, VLDLR, VPS52, WBP11, WDR47, WEE1, WIPI1, WSB1, WSCD2, YTHDF2, ZBED1, ZBTB20, ZBTB43, ZC3HAV1, ZFTA, ZG16, ZMYM1, ZMYM2, ZMYM5, ZNF101, ZNF24, ZNF264, ZNF467, ZNF721, ZNRF3, ZYG11B, ZYX

Column: 1476-4598-12-70-S6.xlsx-c2_all_v3_1_symbols_7ARACNE_FAe-Unnamed_131
Genes (787): AASS, ABCA12, ABCD3, ABCG8, ABHD10, ABTB2, ACAD9, ACAT2, ACSL3, ACTG2, ACVR1C, ADAM8, ADAMTS5, ADH5, ADK, ADO, ADRA2C, AGFG1, AGO2, AGPAT4, AHCYL1, AHNAK2, AHRR, ALCAM, ALDH6A1, ALDOB, ALYREF, AMOTL2, ANAPC1, ANGPT2, ANKDD1A, ANKRD12, ANKRD55, ANPEP, APOA1, APOBEC3C, APOD, ARB2A, ARF3, ARGLU1, ARID2, ARL4C, ARMC6, ATAD2B, ATF5, ATG4D, ATP6AP2, ATP8B1, ATRNL1, ATXN1, ATXN2L, AVP, AVPR1B, B3GNT2, BAALC, BAK1, BCL3, BCS1L, BDKRB2, BEST1, BLNK, BNIP3L, BOD1, BTG2, BTN2A2, C1S, C2CD2L, C2CD4B, C3orf52, CACNA1B, CACNA1C, CACNA1H, CADM4, CALD1, CALM3, CAMK2D, CAMK4, CAMKK1, CAMKK2, CAPN2, CAPS, CASP3, CASP4, CASP7, CASP8AP2, CASP9, CAV3, CAVIN1, CBX3, CCDC85C, CCL7, CCNC, CCND1, CCNE2, CCR10, CCR7, CCT2, CCT3, CD22, CD53, CD58, CD79B, CD86, CD96, CDCA7, CDH22, CDK17, CDK3, CDK9, CDKN2A, CDKN2AIP, CDV3, CEMIP, CENPF, CENPK, CETP, CFAP46, CHMP2B, CHST1, CHSY1, CIAO2B, CKLF, CLDN6, CLNS1A, CNN1, CNTN1, COL14A1, COL16A1, COL1A1, COL25A1, COL4A1, COL5A2, COL6A1, COL8A1, COMMD4, COPS7B, COQ2, COTL1, COX16, COX6A1, CPEB4, CREBBP, CRHR2, CRIM1, CRIP2, CRK, CRKL, CRMP1, CSAG2, CSE1L, CSNK2A1, CTDP1, CTDSPL, CTH, CTIF, CTNNA3, CTNNBIP1, CTPS1, CTSO, CUL4A, CX3CL1, CXCL13, CXCL14, CXCR1, CYBA, CYC1, CYP1A1, CYP4F22, CYTIP, DCAF12, DCAF5, DCTN5, DDIT4L, DDR2, DDX39B, DDX60, DENND1A, DENND6A, DENND6B, DEPDC7, DHDDS, DHFR, DIAPH3, DLGAP1, DMBT1, DMGDH, DMXL1, DNAAF9, DNAJC27, DNAJC3, DOCK4, DOCK8, DPEP3, DPH5, DSE, DUSP10, DUSP2, E2F5, EBP, ECI2, EDA, EFEMP1, EIF2S2, EIF3B, EIF3I, EIF4A2, EIF4EBP1, EIF4G2, ELAVL1, ELF3, ELN, ELOVL1, ENO2, EPAS1, EPHB2, ERBB2, ERG, ESR1, ESRRA, EVI2A, EXT2, F12, FA2H, FAM120AOS, FAM163B, FAM177A1, FAM25C, FAM89A, FANCA, FARS2, FASLG, FBXL8, FBXO2, FBXO21, FBXO4, FBXO6, FGF18, FGF9, FGFRL1, FIBIN, FILIP1L, FKBP4, FKBP5, FLI1, FMO4, FN1, FOSL1, FOXK2, FSAF1, FSTL1, FUBP3, FXYD3, FZD1, G6PC1, GADD45B, GALNT17, GALNT18, GAMT, GAR1, GATA2, GATM, GBE1, GBP2, GCH1, GCOM1, GCSH, GDF10, GDF15, GDF5, GJC1, GJE1, GLA, GLG1, GLIPR1, GLRX2, GLYATL1, GM2A, GMDS, GMFG, GNAQ, GNAS, GNG10, GOSR2, GOT1, GPNMB, GPRIN1, GPX3, GRAMD2B, GREM1, GSK3B, GSTO1, GTF2B, GTF3C2, H2AC25, H2BC12L, H3C13, HACL1, HADHA, HAS3, HDAC4, HDAC9, HERPUD1, HES1, HES7, HIC2, HJURP, HLA-DMB, HLA-DPB1, HLA-DQB1, HLX, HMBOX1, HMGB2, HNF1B, HOXB3, HOXD9, HR, HRG, HRH1, HSP90B1, HTR1F, HTR7, HTT, HYLS1, ICAM3, IDH1, IDH2, IDH3A, IFI16, IFI30, IFITM1, IFT81, IKBKB, IL1R2, IL1RN, IL20RA, IL27RA, ILK, IMPDH2, INS, IQCK, IRAK2, IRF1, IRF8, ISG20, ITGA6, ITGB4, ITIH2, ITM2A, ITPR3, JAK1, JAK2, JMJD6, JPT1, KATNB1, KBTBD7, KCMF1, KCNC3, KCNIP1, KCNJ3, KCNS3, KDELR3, KDM4B, KIAA0753, KIF11, KIF14, KIF1A, KIF20A, KIF2A, KIF3A, KIF4A, KIR2DS4, KISS1R, KIT, KLF12, KLF13, KLF2, KLF4, KLF8, KLHL7, KLK10, KNL1, KRT14, KRT23, KRT8, KRTAP4-4, LAMA5, LAMTOR5, LAX1, LDHB, LGALS3, LGI2, LGR4, LIN28B, LMO2, LONP2, LRIG1, LTB4R2, LTF, LYSMD2, MAFB, MAMLD1, MAN1A2, MANBA, MAPK8IP1, MAPKAPK2, MBOAT1, MCM10, MCM3, MCM4, MCM5, MCOLN3, MDM2, MEIS1, MEST, MFSD2A, MGAT5B, MICAL2, MICU1, MLH1, MMP1, MMP19, MORC4, MOXD1, MPI, MRPS2, MS4A6A, MT1A, MT2A, MTAP, MTCL1, MYCBP2, MYL10, MYO1E, MYOF, N4BP2, NABP1, NALF2, NARS2, NAT9, NCALD, NCAM1, NCAPH, NCBP1, NCBP3, NCOA1, NDN, NDUFA6, NDUFB4, NEBL, NEIL3, NEU1, NFAT5, NIBAN1, NMB, NOP16, NOS2, NOTCH1, NOX4, NPR2, NR1H3, NR3C1, NR4A2, NRARP, NSG1, NSMF, NT5C, NT5C2, NTAQ1, NTS, NUP37, OASL, OAT, OCIAD2, OPCML, OR1D5, OR2G3, OR4F3, OR51E1, OR5AP2, OSTM1, OTUB1, OVOL2, P2RX7, P2RY14, PALM2AKAP2, PAPPA, PARP12, PARP4, PAX4, PCDHB14, PCDHGC3, PCLAF, PCNA, PCNP, PCSK6, PDE6G, PDGFC, PDGFRB, PDHA1, PDIA6, PDK1, PDLIM5, PEBP1, PFKP, PGBDF, PGF, PGS1, PHKA1, PHKA2, PHTF1, PIGL, PIMREG, PIP5K1B, PITPNA, PKMYT1, PLAC8, PLAT, PLAU, PLEKHF2, PLEKHJ1, PLEKHO1, PLOD2, PLPP6, PNKD, POLD4, POLE2, POLE3, POLR3K, POM121, POP5, POSTN, POU3F1, POU4F1, PPM1G, PPP1R3F, PPP3CA, PPP3CB, PPY, PRICKLE3, PRIM1, PRIM2, PRKCA, PRKCG, PRKCI, PRND, PRNP, PROM1, PRPF38B, PRPF6, PSAT1, PSEN1, PSG9, PSMB8, PSMC5, PSMC6, PSMD12, PSMD6, PSMF1, PSRC1, PSTPIP1, PTPN2, PTPN23, PTPRC, PTPRG, PYCR3, R3HDM4, RAB20, RAC1, RAD54L, RALA, RALGPS1, RANBP6, RANBP9, RASGRF2, RBM8A, RECQL4, REL, RELB, RET, RETNLB, REV3L, RFLNB, RHBDD1, RIOX2, RMND5A, RNASEH2A, RNF138, RNF144A, RPF2, RPL10A, RPL12, RPL24, RPL36, RPL36A, RPL39, RPL4, RPL41, RPL5, RPL7, RPL7A, RPS29, RPS4X, RPS7, RRBP1, RRM2, RSF1, RSL1D1, RUSF1, RXRA, S100A6, SAFB2, SCAPER, SCFD2, SCG5, SCN5A, SCRN1, SDC4, SDHB, SEC63, SECISBP2L, SEH1L, SELE, SEPTIN9, SERP1, SERPINB6, SERPINH1, SETD5, SF3A3, SFT2D3, SHC1, SHISAL2B, SIGLEC5, SIK1, SIRPA, SIX1, SKAP2, SLC16A4, SLC1A1, SLC25A10, SLC2A6, SLC30A4, SLC31A1, SLC35D2, SLC38A3, SLC39A13, SLC45A4, SLC7A1, SLC9A5, SLITRK5, SMAD1, SMAD7, SMARCA1, SMARCA5, SMC4, SMG1, SMPDL3B, SNRPD3, SOD3, SORD, SOX4, SP110, SP3, SPAG9, SPATA2L, SPC25, SPDL1, SPINK5, SRSF11, STAM2, STK39, STOML1, STXBP1, STXBP2, SUCLG1, SUPV3L1, SYDE2, SYNGR2, SYNM, SYVN1, TACC1, TAF11, TAF13, TAGLN2, TAPBP, TATDN3, TBC1D8, TBL1X, TCEAL4, TCL1A, TCTA, TEFM, TET2, TEX9, TFPI, TFPI2, TGFB2, TGFBI, TGIF1, THBS1, TIMM13, TK1, TLE2, TLK1, TM4SF1, TMEM106C, TMEM109, TMEM176B, TMEM201, TMEM242, TMEM45A, TMPRSS6, TMUB2, TNC, TNFAIP2, TNFAIP6, TNFAIP8, TNFRSF12A, TOB2, TP53INP2, TPBG, TPR, TRADD, TRAF5, TRAK1, TRAPPC12, TRIM2, TRIM32, TRIM36, TRIP10, TRIP6, TRPM1, TSC22D3, TSN, TSPAN8, TUBA4A, TUBGCP2, TUFT1, TWF1, TWIST2, TXNRD1, UACA, UBE2C, UBE2E1, UGT2B10, UHRF1, UMPS, UNG, UQCRC2, UQCRFS1, USP25, USP34, UVSSA, VCAM1, VCX, VKORC1L1, VLDLR, VNN2, WBP1, WDR37, WIPI1, WNT2, WWTR1, XIAP, XPC, YEATS2, YKT6, YTHDF2, YWHAB, YWHAZ, ZBTB43, ZCCHC24, ZFR2, ZMYM3, ZMYND12, ZMYND8, ZNF143, ZNF148, ZNF266, ZNF286A, ZNF3, ZNF398, ZNF451, ZNF532, ZNF641, ZNF697, ZNF773, ZW10

Column: 1476-4598-12-70-S6.xlsx-c2_all_v3_1_symbols_7ARACNE_FAe-Unnamed_132
Genes (774): ABAT, ABCG2, ABHD2, ACKR3, ACSL1, ACTN2, ACTR3, ACTR8, ACVR1B, ACYP2, ADAM19, ADAMDEC1, ADAMTS12, ADAP2, ADCY1, ADCY6, ADORA3, AFG3L2, AIG1, AKAP13, AKR1B1, ALAS1, ALDH3B1, ALG6, ALKAL2, ALOX5, ALYREF, AMD1, AMIGO2, ANG, ANGPTL2, ANKRD22, ANKRD33B, ANKRD49, ANLN, ANO1, ANP32B, ANXA3, ANXA5, AOX1, APIP, APOA4, APPL2, AQP3, AQP5, AR, ARCN1, AREG, ARHGEF2, ARRDC3, ASB1, ASH1L, ASL, ASPH, ASS1, ATIC, ATN1, ATP11A, ATP2C1, ATP6V1C1, AVPR1A, B4GALT1, BAG4, BAK1, BCAS3, BCL2A1, BCL2L1, BCL6, BCL7C, BDNF, BHLHE41, BICD1, BID, BIRC3, BIRC6, BMS1, BNC2, BNIP3L, BPGM, BUB1B, C1orf210, C9orf152, CACNA2D2, CACNG8, CALML4, CAMK2N1, CAMK4, CAMKK2, CAPG, CAPRIN1, CASD1, CASP8, CAV1, CBX4, CCDC32, CCL20, CCL28, CCL8, CCNA2, CCNE2, CCR5, CCT5, CCT6A, CD1E, CD247, CD47, CDC20, CDC25C, CDC26, CDC27, CDC45, CDH15, CDH17, CDH2, CDK1, CDKN1A, CDKN2C, CDKN2D, CDS1, CEACAM3, CEP19, CEP20, CEP55, CEP76, CEP83, CERS5, CERS6, CHAF1B, CHCHD7, CHFR, CHMP3, CHPT1, CHRNA3, CKAP2L, CKM, CKS2, CLGN, CLK2, CLPS, CLSTN1, CNIH3, CNOT8, COL1A2, COLEC12, COPS6, COX6B1, CP, CPD, CPNE3, CREBBP, CRIM1, CRLF1, CRTAP, CST7, CTBS, CTNNBIP1, CTSB, CTSS, CTSW, CUL2, CUL3, CXCL14, CXCL5, CXCL8, CXCR6, CYP1A2, CYP2C18, CYP2C9, CYP2F1, CYP4F22, CYTH1, CYTL1, DCAF7, DCSTAMP, DDAH1, DEFA4, DEFB107B, DES, DHCR7, DLC1, DLGAP1, DLGAP5, DLST, DMTN, DNAH12, DNAJB12, DNAJB4, DNTTIP2, DOK4, DONSON, DPM1, DPY19L3, DPYSL4, DRAM2, DRAP1, DTYMK, DUOXA2, DUSP1, DUSP10, E2F3, EEA1, EFNA4, EFR3B, EFTUD2, EGR3, EIF3B, EIF3K, EIF4E2, ELAPOR1, ELF1, ELOVL2, ELP2, EMD, ENC1, ENO1, ENO2, ENO3, ENOX2, EOGT, EOLA1, EPB41L2, EPHA4, EPHB4, EPS15, ETF1, ETNK1, ETV6, EXOSC1, EXOSC3, EZR, F11R, FABP6, FADS2, FAIM2, FAM111A, FAM111B, FAM117B, FAM217A, FAM3A, FARSA, FAS, FBL, FBN1, FBXL2, FBXL3, FBXL7, FBXW11, FGFBP1, FGFR3, FHOD1, FKBP15, FLNC, FMNL2, FNDC11, FOS, FOXC1, FOXO3, FPGT, FPR2, FPR3, FRMD8, FRMPD4, FTL, FTSJ1, FXYD3, FYN, FZD6, GABARAPL1, GABRA2, GALK2, GALNT14, GAS6, GATAD1, GATD3, GBF1, GCA, GDF15, GFI1B, GHR, GK, GLA, GLI3, GLRX, GMPS, GNAQ, GNAS, GNB1, GNG11, GNG2, GNL3, GNPDA1, GNRHR, GPATCH4, GPD1L, GPR37, GPR4, GRAMD1C, GREB1, GRHL2, GRINA, GRK6, GRTP1, GSG1L, GSS, GSTP1, GTF2B, GTSE1, H1-0, H2AC17, H2AC18, H2BC12L, H3C12, H6PD, HAS2, HDGFL3, HEBP2, HERC4, HERC5, HGD, HILPDA, HLA-B, HLA-C, HMGCR, HOXA5, HOXB1, HSP90AA1, HSPA4L, HSPE1, HTR2A, HTRA2, ID4, IER5, IFI16, IFI27, IFI30, IFIT5, IFITM10, IFNG, IHH, IL17A, IL32, IL6R, INPPL1, IPCEF1, IRGQ, ISG20, ITGAD, ITGAE, ITGAX, ITGB5, ITPA, ITPR1, IVD, JAK3, JAM2, KAT7, KATNB1, KCNC4, KCNH7, KCNK1, KCNK6, KHK, KIF2C, KIF3A, KIF5B, KIFC3, KIRREL3, KITLG, KLHL26, KLHL3, KLK10, KMO, KPNA6, KRT16, KRTAP9-2, KTI12, KYNU, LAMB1, LAMB2, LAMC1, LATS1, LBR, LDHB, LGALS2, LIN52, LMX1A, LOXL2, LPAR2, LPAR6, LPCAT1, LRBA, LRIF1, LRP8, LRRC37A2, LRRC8B, LTA, LUZP4, LY6E, LYN, LYPD2, MAEL, MAFB, MAN1A1, MARCKS, MASP2, MASTL, MATR3, MBNL3, MCM3, MCM9, MCPH1, MCTS1, MDFIC, MEIS1, MELK, MEX3D, MFN2, MGST1, MINDY1, MIS18BP1, MLYCD, MMP1, MMP16, MNAT1, MOB1B, MPEG1, MPRIP, MRAS, MRPS15, MT1A, MT2A, MTERF1, MTHFD1, MTMR2, MUC1, MYBL1, MYBL2, MYL9, MYLK, MYO5A, MZB1, N4BP1, NABP1, NAGK, NAP1L3, NCBP2, NDRG2, NDUFA3, NDUFA5, NDUFS3, NDUFV2, NEFM, NEGR1, NEK4, NEU1, NF1, NFATC3, NIT1, NLN, NMUR2, NOP53, NOS2, NOSTRIN, NRIP1, NRTN, NSA2, NSMAF, NT5DC3, NT5E, NUDT15, NUP107, NUP133, NUP153, NUP214, NUP42, OAZ1, OCA2, OCIAD1, OGT, OLFM1, OR10A5, OR10H4, OR4E2, ORMDL2, OSGEPL1, P3H2, P4HA2, PAAF1, PABPN1, PAIP1, PALLD, PAN2, PAPSS2, PARM1, PBLD, PBX1, PCDHB10, PCDHGA8, PCGF6, PCM1, PCNA, PDXK, PEA15, PEX5, PFKFB3, PFKM, PFKP, PHF20L1, PHF6, PHGDH, PHKA2, PICALM, PIERCE1, PIK3AP1, PIK3R3, PLA2G12A, PLAAT1, PLCG1, PLEC, PLIN2, PLIN5, PLTP, PMAIP1, PMP22, PNO1, PODXL, POLQ, POLR1D, POLRMT, PON2, PPA1, PPARGC1B, PPIA, PPIP5K1, PPP1CC, PPP2R1B, PPP3CA, PPP3CC, PRAMEF8, PRDM14, PRDM16, PRDX5, PRICKLE1, PRKCH, PRKD2, PRKD3, PRPS2, PRRC2A, PRSS3, PRUNE1, PSEN1, PSENEN, PSMB9, PSMC6, PSMD1, PSME2, PSME3, PTMA, PTPN21, PTPN22, PTPRN2, PTTG1, PUF60, QPRT, QRFP, RAB1A, RAB43, RAB4B, RAB9A, RABGGTB, RAD21, RAE1, RAF1, RAN, RAP2A, RARS1, RASA4, RASAL2, RASSF3, RBM14, RCC1, REN, RFC3, RGS2, RIN3, RLF, RNASEH2C, RNF14, RNF149, RNF187, RNF207, RORC, RPA2, RPA3, RPL10A, RPL18, RPL23, RPL5, RPL8, RPRD1A, RPS19, RPS6KA6, RSF1, S100A11, S100A3, S100A4, S1PR1, SAA1, SAP30BP, SATB1, SBK2, SBSPON, SCARA3, SCARB1, SCD, SCG2, SCP2D1, SCRN1, SEL1L, SELENOT, SEMA3C, SEMA4B, SEMA4D, SEPTIN6, SERINC3, SERPINA3, SGK1, SHMT1, SIAE, SIN3A, SIPA1L3, SLC16A1, SLC19A2, SLC1A2, SLC20A1, SLC25A20, SLC2A3, SLC2A4RG, SLC2A5, SLC30A9, SLC39A4, SLC6A8, SLC7A1, SLC9A8, SLN, SMC3, SMG5, SMG7, SMURF2, SNAP23, SNRPE, SNX10, SOD2, SORBS1, SOS1, SOX11, SOX4, SOX9, SP3, SPATA20, SPCS2, SPI1, SPON1, SPON2, SPRR2B, SPRY4, SPTSSB, SREBF1, SREK1, SRGN, SRP14, SRRM2, SRSF5, SS18L2, ST14, ST3GAL5, STAP1, STARD8, STC1, STK4, STRA8, SULT1A4, SYNM, SYT11, TALDO1, TASP1, TBC1D13, TBP, TCAF1, TCEANC2, TECPR1, TEP1, TESC, TFB2M, TFF3, TFR2, TGFA, TGIF1, THOC5, THOP1, TIAM1, TIMM44, TIMP2, TJP3, TK1, TKT, TLR1, TMBIM1, TMED4, TMEM123, TMEM14C, TMEM151B, TMEM156, TMEM161A, TMEM98, TMPO, TMPRSS15, TMT1A, TNFAIP6, TNFRSF12A, TNFRSF17, TNNC1, TOMM34, TOMM40, TP53BP2, TP53I11, TPI1, TPM2, TRAF3IP3, TRHDE, TRPV2, TSBP1, TSPAN9, TTI1, TYRO3, U2AF1, UBE2N, UBR4, UBXN6, UCP1, UCP3, UFM1, UGT2B17, UMPS, UPK1B, UQCRC2, UQCRFS1, USP1, VASH2, VAV1, VEGFA, VHL, VPS26A, VPS41, WDR76, WIPF1, WIPI1, WNK1, XK, YIPF2, YJU2, ZBED3, ZBTB41, ZFP36L2, ZIC1, ZKSCAN4, ZNF185, ZNF32, ZNF467, ZNF616, ZNF738, ZNF746, ZNHIT1, ZWILCH

Column: 1476-4598-12-70-S6.xlsx-c2_all_v3_1_symbols_7ARACNE_FAe-Unnamed_133
Genes (787): AASS, ABHD12, ABHD4, ABLIM3, ACAT1, ACP3, ADAMTS14, ADAMTS4, ADCK2, ADM, ADORA2A, ADRA2B, ADRB3, AGK, AGPAT2, AGXT, AHR, AK4, AKR1C2, ALDH2, ALG2, ALG8, ALS2, ANLN, ANTXR1, ANXA11, ANXA13, APBA2, ARCN1, ARG1, ARHGAP20, ARL13B, ARL4A, ARL6, ASAH1, ASNS, ASPM, ATG9B, ATP11C, ATP1B1, ATP1B3, ATP5F1B, ATP6V0A1, ATP6V1C2, ATP7A, ATP8A1, ATRX, AVPR1B, AXL, AZGP1, B3GNT3, B4GALT5, BANK1, BBIP1, BCL10, BDH1, BGN, BID, BIRC2, BLTP2, BLVRA, BMP4, BNIP3L, BOP1, BRD9, BTC, BTG1, BUB1B, C1QBP, CA9, CACNA1C, CACNA1G, CACNA1H, CADM1, CALM1, CALM2, CALU, CAMK4, CAMSAP2, CAPN6, CAPN7, CARHSP1, CASP2, CASP3, CASP9, CBFB, CBX1, CCDC120, CCDC137, CCDC181, CCDC38, CCL2, CCL8, CCND2, CCNE1, CCNF, CD1A, CD2BP2, CD55, CD7, CD74, CD80, CDC25A, CDC40, CDC42, CDC42BPB, CDC42EP1, CDC42SE1, CDCA7, CDH1, CDH3, CDHR1, CDIN1, CDK1, CDK19, CDK5RAP2, CDK6, CDYL, CEACAM1, CEBPD, CELSR1, CENPA, CENPM, CFLAR, CFTR, CHCHD3, CHCHD6, CHKA, CHMP3, CHRM5, CHRNA6, CIAO1, CKLF, CLDN14, CLDN7, CLDN8, CLDND2, CLIC1, CLIC3, CLK3, CLTA, CLVS1, CLVS2, CNN1, CNNM4, COA8, COBL, COG1, COL11A1, COL27A1, COL3A1, COPZ2, CORO1A, COX7A2, CPA5, CPE, CPSF2, CPZ, CREB5, CREBBP, CREM, CRTC1, CRYAB, CS, CSAD, CSF2RB, CSNK1G2, CSNK2A1, CSTF2T, CTNNBL1, CTSA, CTSB, CTSL, CUL2, CWH43, CXADR, CXXC5, CYB561A3, CYBA, CYCS, CYP1B1, CYP24A1, CYP2E1, CYSLTR2, DCBLD1, DCN, DCUN1D1, DCUN1D3, DDIT4, DDX1, DDX18, DDX43, DDX52, DEDD2, DEFB104B, DEGS1, DENND2D, DENND6B, DEPP1, DESI2, DGAT1, DHRS2, DHX30, DIS3, DLG1, DLGAP4, DNA2, DNAAF2, DNAJA4, DNAJC5G, DNAJC8, DOCK1, DORIP1, DOT1L, DSCAM, DSCC1, DST, DUSP2, DUSP3, DUSP4, E2F3, E2F5, ECT2, EDEM2, EEF1E1, EGR3, ELL2, ELOVL6, ELP6, ENO1, ENTPD2, EPB41L1, EPCAM, EREG, ERGIC3, ERH, ERI2, ESPL1, ESR1, EVA1C, EXPH5, F12, FAIM, FAM50B, FBLIM1, FBN1, FERMT2, FERMT3, FETUB, FGFR2, FH, FIS1, FLRT3, FLYWCH2, FNBP4, FNDC3B, FNDC8, FNTA, FOSL2, FOXM1, FOXO4, FUBP1, G0S2, G3BP2, GAB1, GAB2, GALNT6, GAS6, GCSAM, GDF5, GEM, GGCT, GGT5, GGT6, GIMAP7, GINS1, GJA3, GLCE, GLI2, GLS, GLTP, GNAQ, GNB2, GNB4, GNG12, GNGT1, GORASP1, GOSR1, GPATCH4, GPC1, GPR162, GREB1, GRIP1, GRPEL1, GSDME, GTF2H1, GTPBP4, GTSE1, H1-10, H1-4, H2AC17, H2AZ1, HACL1, HECTD2, HERC3, HERPUD1, HMGN5, HMMR, HNF1B, HNRNPH1, HOXD11, HRH2, HS6ST2, HSP90AB1, HSPA8, HSPD1, HTR2B, ICAM1, ICAM3, ICAM4, IFI6, IFNL3, IFT74, IGFBP2, IGSF3, IGSF6, IL1A, IL6, IL6R, IL6ST, ING1, IQGAP1, IRF2BPL, IRS1, IRX2, ISG20, ISM1, ITGA8, ITGB3, ITIH4, ITPR3, JAML, JUND, KANK3, KAZALD1, KBTBD12, KCND1, KCTD10, KDF1, KDM6B, KIF2C, KIF5B, KLC1, KLF11, KLF4, KLF6, KLRG1, KNSTRN, KPNA1, KRT32, KRT84, KRTAP3-1, LCN2, LDLR, LFNG, LGMN, LIG4, LIMCH1, LIN52, LIN9, LITAF, LMO4, LPIN2, LRBA, LRCH2, LRIG1, LRRFIP2, LSM7, MACIR, MAN2A1, MANF, MAP3K7CL, MAPK1, MAPK13, MARCHF1, MASP2, MAT2B, MATK, MATN2, MATN4, MAZ, MBP, MBTPS1, MCEE, MCL1, MCM2, MCM3, MDM4, METTL13, MFAP1, MFGE8, MGST2, MLLT11, MMP11, MMP17, MMP7, MR1, MRPL23, MRPL48, MRPL51, MRPS2, MRPS21, MS4A8, MSN, MT1E, MTCH1, MTHFD1, MTHFD2, MTM1, MTOR, MTX2, NAA30, NAA38, NAB1, NAP1L1, NATD1, NAV3, NBAS, NCF2, NCOA3, NDN, NDUFA2, NDUFA9, NDUFAF6, NDUFB5, NDUFB7, NEBL, NEDD9, NEFH, NEFM, NENF, NEO1, NFIA, NFIB, NFKB1, NIPAL1, NMT2, NMU, NOL3, NOSTRIN, NOXA1, NR2F2, NR2F6, NRCAM, NRG3, NRN1, NUAK1, NUCB2, NUDT13, NUDT4, NUDT6, NUPR1, NXPH2, OAS3, OFD1, OGA, OGG1, OLA1, OLIG1, OLIG2, OR2AG1, OR4D1, OR52B4, OR8D1, OTOF, P3H4, PACC1, PAFAH1B3, PAK1, PANK3, PAQR5, PARM1, PARP3, PCDHB14, PCK2, PCOLCE, PCOLCE2, PCSK7, PCYOX1, PDCD5, PDGFB, PDGFC, PDIA5, PER1, PFDN6, PFKFB2, PFKFB4, PGAM1, PHF13, PHKB, PIAS2, PIGT, PIGW, PIK3CG, PITPNA, PKP4, PLAC8, PLAU, PLAUR, PLCB3, PLD3, PLEKHA4, PLEKHO2, PLIN2, PLOD1, PLOD2, PLOD3, PLXNA1, PLXNA3, PMP22, PNMA2, PNPLA2, POLM, POLQ, POLR1C, PPFIA3, PPID, PPP1R10, PPP2R5C, PPRC1, PRDM13, PRDM14, PRELID3B, PRKCD, PRKCQ, PRKCZ, PRKDC, PRMT2, PRPF40A, PSAP, PSAT1, PSMA3, PSMB10, PSMB2, PSMD1, PSMD2, PSME3, PTDSS1, PTGFRN, PTHLH, PTN, PTPDC1, PTPN11, PTPN13, PTPN14, PTPRM, PTPRN2, PTTG1, PURG, PWP1, PYCR1, QPCT, RAB11FIP1, RAB22A, RAB24, RAB25, RAB27B, RAC2, RAD21, RANBP1, RANBP2, RASSF6, RBAK, RBM43, RBMXL1, RBPJ, RBX1, RCC1, REC8, REEP1, RELB, RESF1, RET, RETREG2, RFTN1, RHOBTB3, RIF1, RMDN3, RNASE3, RNF112, RNF123, RNF41, ROCK2, RORA, RPGR, RPL10A, RPL6, RPL7A, RPLP2, RPN1, RPP14, RPS17, RPS21, RPS29, RRM1, RRS1, RTP4, RUNDC3B, S100A6, S100A8, SAMD9L, SARNP, SART3, SAT1, SCIN, SCP2, SCRN1, SCYL1, SERBP1, SERPINA1, SERPINB6, SERPINE1, SERPINF1, SERPING1, SETDB1, SFPQ, SH2B3, SH3TC1, SHCBP1, SHMT2, SIGLEC7, SIX2, SKA3, SKIC8, SLBP, SLC13A3, SLC16A10, SLC17A5, SLC1A3, SLC22A13, SLC24A4, SLC25A1, SLC25A37, SLC29A1, SLC2A9, SLC3A2, SLC6A3, SLC9D1, SLF1, SLPI, SMAD5, SMAD7, SMC5, SNRNP40, SNRPA, SNRPC, SNRPD3, SNX18, SOHLH2, SOX9, SP3, SPARC, SPARCL1, SPOCK1, SPRR2A, SPRR2G, SPTA1, SPTBN2, SRSF10, ST6GAL1, STAG3, STATH, STK17B, STK35, STX12, SULF2, SUMO1, SYCN, SYDE1, SYNRG, SYPL1, SYTL3, TACR1, TADA2B, TAF11, TAF5, TAOK2, TARP, TATDN2, TBC1D30, TBPL1, TBX3, TCEA1, TCEA3, TCEAL8, TCEAL9, TESK1, TEX15, TFB1M, THOC6, TIPIN, TK1, TKFC, TLN2, TLR2, TM9SF1, TMCC3, TMED10, TMEM107, TMEM119, TMEM126A, TMEM268, TMEM63A, TMPO, TMPRSS2, TMX1, TNFAIP1, TNFRSF10B, TNFRSF21, TNNI2, TNPO1, TNPO2, TNRC6B, TOP2A, TOX, TP53I3, TPR, TRAF3, TRAF3IP2, TRAK2, TRIB2, TRIM36, TRIM7, TRIP6, TRPM8, TSPAN6, TSSK6, TTC6, TTC7B, TUFT1, TWF2, TXNDC15, TXNL1, TYW2, UBA6, UBE2C, UBE2D1, UBE2E1, UBL5, UBP1, UBXN4, UGP2, UGT3A2, UNC93B1, UQCC1, UQCRC1, UQCRH, USP33, VANGL1, VASP, VAV3, VPS37B, WASHC5, WDR46, WDR6, WDR7, WDR77, WNT5A, WRAP73, WSB1, WWOX, WWP1, WWP2, XCR1, YAP1, ZAP70, ZBTB1, ZFP36L2, ZHX3, ZIC2, ZMYM2, ZNF117, ZNF184, ZNF22, ZNF600, ZWILCH, ZYX
